Paper: PMC7012863
Source: Rummagene, which extracts columns of genes from supplementary tables. Genes are given as human symbols even where the study used another organism, and not in the table's order.

Column: 41598_2020_Article_58509.nxml--Gene
Caption: demonstrated significant associations with specific siRNA vulnerabilities of genes located at these loci (Table **2**)  Collateral lethalityRPSARPS20RPL14RPL17PSMD6PSMA2SEC61GHNRNPKRPL30RPL8PRPF18SNRPD1
Genes (12): SEC61G, PSMA2, RPL30, RPL17, HNRNPK, RPS20, RPL14, PRPF18, RPL8, RPSA, SNRPD1, PSMD6

Column: 41598_2020_58509_MOESM2_ESM.xlsx-Suppl_Table_2-Unnamed_1
Caption: mined our rescreen siRNA data for shared vulnerabilities across multiple tumor cell lines (Table **S2**)  Supplementary Table S2
Genes (310): PRPF18, LIF, RPLP0, POLR2E, RAN, EIF3C, RPSA, PCF11, COL10A1, SAMD4B, SF3A3, CENPE, HNRNPK, WBP11, ZNF830, HAPLN2, COPZ1, KPNB1, RPL26, RPL12, RBBP9, ARFGEF1, SNW1, RPL14, RPL7, RPL23, SF3B2, CD207, PSMB7, CSNK2A2, RBM22, SNRPB, RPS13, SPANXA1, INTS4, RPL10, RPS5, RACGAP1, CWC22, RPL9, DKK3, RPS15A, SF3B4, KDM4A, AP5S1, SART1, EIF3I, EIF3A, ATP6AP1, PSMA5, DSE, CDK11A, SNRPC, CELF5, PRPF38A, SALL1, RBM8A, XPO1, RPL30, PRKAG3, POLR2C, SEC61G, EIF4E, HNRNPU, SMU1, RPS18, RPL6, ZBTB2, RPS29, COPG1, RPL3, POLR3E, RPL32, RPS10, ISCU, CACTIN, PSMD3, POLR2G, PSMD7, PSMD14, HEMK2, SNRPD2, DDX19B, TCF20, POLR2A, NAPA, PSMD1, LCE3A, MCEMP1, RPL37, RPL27, RPL37A, RPL13A, RPL8, RPS26, SP7, RPS9, RPS2, RPS24, SPAG1, CDC40, UBB, PSMD8, SFPQ, RUVBL2, LPAR3, RPL18, SNRPA1, DHX8, PSMA7, RASAL2, POLR2I, POLR2B, NSA2, TMEM51, SNRPD1, SRRT, INCENP, NDE1, PHF5A, EFTUD2, PSMB5, EIF2S1, RPS16, RPS21, SUPT6H, EPS8L1, OR1J2, CDK1, EIF1AX, KRTAP13-2, CCT4, DDB1, SON, RPL34, EIF2S3, PEPD, COPB2, XPNPEP3, RPS3, RPL35A, SRP54, SNRPD3, DRC12, RPL5, NXF1, RFT1, SNU13, LARS1, CDC5L, RPS17, DDX3X, RPAP2, PRPF31, RPS23, EIF3G, CEP72, YARS2, RPS4X, RRM1, MC3R, RPS8, PSMC3, TLN1, RPL31, SNRNP200, CWC15, FBXO30, GSPT1, RPS19, HES4, USP39, CDCA8, SNRNP70, RPH3A, LRRC61, TAS2R45, ARCN1, EIF2S2, EIF3B, POMP, TUBA1B, PCDHB13, SRCAP, PES1, COPZ2, CCT7, ZNF580, CRNKL1, PSMB6, KIF23, PRP4K, PSMD2, RPL17, NAA38, HNRNPL, AGFG2, RPS3A, ARL14, SRSF3, SF3A1, MST1R, CSTA, UBC, RFWD3, XAB2, LOXL3, WEE1, IK, RPS6, GSKIP, PSMC4, KIF11, PLK1, SEC61A1, CALCOCO2, SLC31A2, EIF2B3, TUBA1C, RSL24D1, EIF4A3, CCT8, RPL10A, DDX42, RRM2, ETF1, NAB1, PRPF8, PSMA2, DDX19A, ALDH18A1, RPS27A, RPS7, SPDL1, COL20A1, U2AF2, GABRR1, PRLH, KIF18A, MED21, MS4A14, PABPN1, POLR2F, RPS11, PLPP2, SF3B6, OGDH, SLC39A5, KLHL1, JAKMIP3, ASB16, ANAPC4, FAU, HNRNPC, RB1CC1, TPX2, GNPDA1, PSMA6, SF3B1, ZSWIM6, POLR2D, ASNS, COPB1, RAC1, RPL7A, PSMB3, RPL4, RPL11, KYAT3, RPS14, ANAPC1, RUVBL1, RPL21, PLRG1, BIRC5, TBL3, RPS20, ITGAV, WDR46, RPL27A, PSMA4, UBL5, COPA, SETD4, LSM7, CHMP2A, PSMD6, RTL10, ARHGAP20, CSDC2, EPRS1, PSMC5, PSMA1, CFAP47, CKAP5, SF3B5, POLD4, SPANXA2, RPS12, SUPT5H, WDR11, ARSG, GABRB2, AQR, POLR3H, MFAP1, RPA1, RPL36, GPX4, UBA52

Column: 41598_2020_58509_MOESM3_ESM.xlsx-Suppl_Table_3-Supplementary_Table_S3_Median_viability_scores_of_druggable_genes_in_siRNA_screening_library
Caption: we mined a ‘drug to gene-interaction’ database and this revealed 34 druggable genes (Table **S3**)  Supplementary Table S3
Genes (34): PSMC4, PSMA4, RRM1, PSMA5, RPL11, PSMD6, CSNK2A2, RAN, PSMA1, PSMD8, RPSA, PSMB3, SF3B1, KYAT3, PSMC3, KIF11, INCENP, PSMC5, GABRB2, RPL37, PSMD1, PSMD7, RSL24D1, PSMA6, LPAR3, PSMD3, WEE1, SNU13, RPL13A, PSMD2, XPO1, PSMA2, TUBA1B, MC3R
